Paper: PMC1420295
Source: Rummagene, which extracts columns of genes from supplementary tables. Genes are given as human symbols even where the study used another organism, and not in the table's order.

Column: 1471-2164-7-13.nxml--STS-EST
Caption: selected cattle, a species for which both detailed comparative mapping studies have been performed [**2**]  Bovine markers developed for RH mappingKHDRBS2PRIM2ABAG2DSTCOL21A1TINAGLANORAB2LB3GALT4RING1HKE4RXRBVPS52ELOVL5PTP4A1PHF3
Genes (16): B3GALT4 BAG2 COL21A1 DST ELOVL5 KHDRBS2 LRRC1 PHF3 PRIM2 PTP4A1 RGL2 RING1 RXRB SLC39A7 TINAG VPS52
